Source: Rummagene, which extracts columns of genes from supplementary tables. Genes are given as human symbols even where the study used another organism, and not in the table's order.

Genes (12): PF4, ALCAM, CXCL10, TNFSF12, CCL2, CXCL16, LCN2, TNFSF13B, SIGLEC1, IL18, TNFRSF17, C4A
Column: keaa484.nxml--Biomarker
Caption: Despite the impressive amount of data that have validated novel biomarkers, as summarized in **Table 1**  Diagnostic and prognostic value of serum and urinary biomarkersC4CB-CAPiC3bIFN-αCXCL10Galectin-9SIGLEC-1IL-18ST2/IL-1R4BAFFBCMAAPRILTWEAKCCL2CXCL16CD4+ cellsCXCL4VCAM-1ALCAMAngiostatinNGAL

Paper: PMC7719038
